Paper: PMC6944123 (part 1 of 2)
Source: Rummagene, which extracts columns of genes from supplementary tables. Genes are given as human symbols even where the study used another organism, and not in the table's order.

Column: peerj-08-8276-s001.xls-Spinal_Cord_Injuries-Unnamed_0; peerj-08-8276-s001.xls-Union_close-Unnamed_2
Caption: have a close relationship with spinal cord and traumatic brain injury, in the search (**Table S1**)  Genes or gene products were suggested by using the end concept "Spinal Cord Injuries," "Compression of spinal cord," "Brain Injuries" and "Craniocerebral Trauma."Table S1: Concepts of disorders related to Heterotopic Ossification (HO). Table S2: Genes or gene products were suggested by using the end concept "Spinal Cord Injuries." Table S3: Genes or gene products were suggested by using the end concept "Compression of spinal cord." Table S4: Genes or gene products were suggested by using the end concept "Brain Injuries." Table S5: Genes or gene products were suggested by using the end concept "Craniocerebral Trauma." Table S6: Union of genes or gene products among different end concepts. Table S7: Cell function related to Heterotopic ossification and "Spinal Cord Injuries."  Click here for additional data file
Genes (41): VIP, GCLC, YES1, IL5, BMP7, FOS, SH2D1A, TNF, PORCN, BDNF, EMD, NPAT, PCNA, POMC, CPAMD8, CAPG, CD68, IL4, RPE, CNP, PTH, AR, S100A12, CD34, HLA-A, GFAP, PIP, BCAR1, MVP, ROS1, PMAIP1, NPY, MRAP, IBSP, CD4, DES, MSX2, CSE1L, FEV, IL6, VEGFA

Column: peerj-08-8276-s001.xls-Compression_of_spinal_cord-Unnamed_0; peerj-08-8276-s001.xls-Union_close-Unnamed_3
Genes (19): BDNF, POMC, BCAR1, IL6, TNF, HLF, S100A12, DYM, AR, PORCN, TMTC1, DES, CD34, ROS1, PFDN4, GFAP, VEGFA, COL9A2, CSE1L

Column: peerj-08-8276-s001.xls-Brain_Injuries-Unnamed_0; peerj-08-8276-s001.xls-Union_close-Unnamed_0
Genes (44): CPAMD8, DYM, POMC, DBH, NUDT6, VEGFA, GFAP, YES1, MSX2, ROS1, GCLC, VIP, CAPG, SMOX, SH2D1A, IL4, HLA-A, ABR, PAOX, CD40LG, PORCN, CSE1L, IL6, BDNF, CD68, CD4, S100A12, CD34, ENG, BCAR1, FOS, DES, NPAT, LCT, BMPR2, MCF2L, PTH, PCNA, NPY, PMAIP1, UBXN11, INHBE, EMD, TNF

Column: peerj-08-8276-s001.xls-Craniocerebral_Trauma-Unnamed_0; peerj-08-8276-s001.xls-Union_close-Unnamed_1
Genes (26): PDLIM3, POMC, PMAIP1, NUDT6, AR, ENG, CD4, CCL27, PTH, IL6, TNF, EMD, ATRNL1, MCF2L, KAT8, NPY, BCAR1, ROS1, PORCN, CSE1L, SLPI, ABR, GFAP, GCLC, DES, CD68

Column: peerj-08-8276-s001.xls-Union_close-Unnamed_4
Genes (63): PORCN, PCNA, SH2D1A, CD40LG, CNP, POMC, BMP7, RPE, BCAR1, IBSP, FOS, CD34, UBXN11, IL5, EMD, SLPI, GCLC, NPAT, ATRNL1, CPAMD8, MVP, DES, CAPG, COL9A2, MCF2L, PAOX, HLA-A, NUDT6, CD68, TNF, VIP, YES1, PIP, CCL27, DBH, ENG, PTH, IL6, IL4, S100A12, PDLIM3, BDNF, MRAP, PMAIP1, BMPR2, VEGFA, ABR, FEV, ROS1, KAT8, CD4, DYM, NPY, AR, CSE1L, GFAP, MSX2, INHBE, TMTC1, LCT, SMOX, HLF, PFDN4

Column: peerj-08-8276-s001.xls-Intersection_close-Unnamed_1
Genes (33): PMAIP1, GCLC, CAPG, TNF, GFAP, NPAT, HLA-A, MSX2, BCAR1, CD68, VIP, PCNA, CSE1L, AR, BDNF, CD34, VEGFA, POMC, PTH, DYM, ROS1, PORCN, IL6, EMD, CD4, FOS, DES, SH2D1A, S100A12, YES1, IL4, CPAMD8, NPY

Column: peerj-08-8276-s001.xls-Intersection_close-Unnamed_2
Genes (17): SMOX, BMPR2, DBH, MCF2L, PAOX, SLPI, ABR, ENG, NUDT6, UBXN11, PDLIM3, CCL27, ATRNL1, KAT8, INHBE, CD40LG, LCT

Column: peerj-08-8276-s001.xls-Intersection_close-Unnamed_6
Genes (13): RPE, PFDN4, COL9A2, MVP, CNP, BMP7, PIP, IL5, FEV, TMTC1, HLF, IBSP, MRAP

Column: peerj-08-8276-s003.xls-Spinal_Cord_Injuries-Unnamed_0
Caption: for TBI-HO and 428 candidate genes for SCI-HO were found by the BITOLA system (**Table S11**)  The Intersection (close) of genes or gene products among different end concepts  Click here for additional data file
Genes (436): PNMT, POMC, FPR1, ZMYM2, MMD, PRL, ERG, GYPE, PTCRA, SLA, RGMA, NGFR, RPE, MAP1B, MMEL1, TNFRSF1B, MAPT, OPTN, ADAMTS1, NRG1, LIF, APEX1, VCP, MIPEP, ITGAL, FAS, PSMC6, HIF1A, NTSR1, CD83, BMP7, EPX, FST, OTC, CTF1, CCDC88A, PSMD12, ATP2B3, NCAM1, TNIP1, TNFSF11, BRD4, MLC1, FGF13, SERPINB6, CNR2, KLHDC2, CCK, TYMS, FADD, PAEP, CD4, SOCS3, CCR2, DNALI1, DMD, SERPINE2, VHL, FAM111B, NPY, KLK6, BEST1, EMD, IDE, NT5C2, DMXL2, F2R, IFI44, CSPG4, IL5, CD34, IL4, SPN, MRAP, NUDT6, CAP1, FOS, ITGB2, PDSS1, NPAT, CDKN1A, JAK3, RET, OPA1, HLA-A, FYN, STAT1, SCLY, RASA1, PPA1, SLC52A2, TNFRSF17, PASK, DCX, E2F5, RPP14, YY1, PPP1R14B, AGFG1, IL2, CCL7, NALF2, ARC, ITGA4, ABCA4, ATP2B1, MSMB, INPP5D, CRLF1, AIF1, DNAH5, ACE, NES, NOS2, VIP, REG1A, MAP3K5, IFI6, RAI1, HMOX2, TPO, HPSE, NANS, GFPT1, LDB1, PPP1R12C, CXCL8, SLC22A5, SETD2, SLC1A2, PF4, BAD, SULT1E1, LDHC, BCS1L, CD81, PCNA, PSD, SPR, PLAA, S100A12, PTS, MAPK14, THY1, LNPEP, CPAMD8, HECA, RHOC, NRGN, MOG, EGF, PTPRU, ADCYAP1, NBN, CCDC6, PGPEP1, CAPNS1, SPG21, PLXNB1, HMOX1, CNTF, MAPK3, TACR1, GAP43, IL3, CLDN11, TSC1, TP53, RHOA, AR, DHX40, MAGEE1, HLA-B, TGFB1, TFPI, CSAD, PON1, S100A4, CCL5, NAP1L1, GDNF, B3GAT1, SLC1A3, GRIK5, RGS7, ATP2B2, PGF, MVP, CAT, PCYT1B, ROM1, ROCK1, SDC1, S100A9, FLII, CD44, TXN, HDC, BCAR1, REM1, GFAP, MAP2, ITGAM, NDUFB3, SYNM, CASP1, ROS1, MAPK8, MPO, JAK2, SLC22A3, STAT3, ANKRD11, SELL, CREM, ICAM1, RALBP1, OGFR, ALDH1A2, RAPGEF5, PSMB6, PORCN, ERCC2, ELK3, AMH, TNPO1, SLC22A12, SLTM, MIP, RHOD, SLC7A5, BCL2, FGF2, NRP1, SERPINA1, SERPINE1, PARP1, HGD, PIP, PSIP1, APC, PRNP, YES1, CCN2, LIPG, FKBP1A, S100B, SEMA4D, CA2, UPK3B, DSP, TIPARP, CD40, ADA, SCD, MPG, DNASE1L3, TRH, MAP3K8, GPI, VIM, CD80, PKMYT1, STMN1, MSX2, DCTN5, SPRR1A, NDN, FEV, EPRS1, TAL1, TSC2, AIFM1, AICDA, ESR2, PRDX2, UCHL1, P2RX7, IL2RA, MAP2K1, FASLG, ATP2B4, CD68, GHRH, CD86, GSTO1, RIDA, LPO, MSC, HHAT, VEGFA, CDK20, SLC10A1, CBX8, TNF, CASP3, PGP, CAPN1, MMRN1, DCC, ITGAD, PTPRC, IL6, TIMP1, CNR1, AVP, CNTNAP1, CORT, CGB5, GRP, MYOC, TCEAL1, SCT, ITK, CCR1, SOD1, HSPB1, NDOR1, FAM3A, CRP, IL10, ECI1, PSAT1, RABEP2, IDS, ERCC8, SDS, PTH, CGA, IBSP, CD69, PRG2, FBN1, AHSA1, GOSR1, SARDH, CD160, TERT, SLC17A5, FGF1, MRS2, DEAF1, EML1, TWIST1, CNTFR, ISG20, WWOX, EMG1, PLN, SMS, CRX, HTR2A, CSE1L, ITGA3, GAL3ST1, PHB1, TAPBP, CYTL1, MIF, SORBS1, SLC25A21, TNFSF10, SON, KRIT1, SLC1A1, HTR2C, SCG5, CAPG, MAG, DNAI1, OPN5, NOL3, IGFALS, CBS, P2RX4, STS, MIB1, ZNF143, NHS, BDNF, APP, PCBD1, GCLC, RAG1, ITGA2, NPEPPS, RTN4, SH2D1A, TLX2, LPP, TRIM13, GYPB, MAPK1, THPO, CLU, CXCL10, F8, VSX1, RPAIN, MST1, DES, NAGLU, PAK2, RIPK1, SORT1, RNF5, PTPN6, CDH17, DTNBP1, CTNNBL1, CNP, FSHR, CPOX, PRKG1, RHOB, SHBG, CCR5, PMAIP1, KAT5, F12, HSPB6, MRRF, HTR1A, CD47, EPO, GNPDA1, CSF2, FES, PADI4, CCL2, CUX1, MYT1, ELSPBP1, C1QL1, KLK3, MBP

Column: peerj-08-8276-s003.xls-Compression_of_spinal_cord-Unnamed_0
Genes (94): POR, TRH, GFAP, TNF, BRD4, CBS, SLC25A21, APP, MPO, STS, FLVCR2, TLX2, COMP, LPL, MAP2, SON, ITGAD, EPO, DES, PLXNA3, PORCN, SORBS1, PGP, BDNF, RASA1, FGF2, VEGFA, NPEPPS, ANKRD11, PFDN4, OTC, ARHGEF2, TIMP1, KLK3, CAT, SCT, ITGAM, SULT1E1, EPX, COL9A2, IL6, FASLG, MAP3K8, PSAT1, EPOR, GAP43, ETFA, TMTC1, EGF, MIF, FGF13, ZMYM2, DYM, ROS1, MMP12, PSMD7, CD200, CD44, PLD1, SH3GL1, PDLIM4, CAP1, S100A9, TESC, MMEL1, TCN1, LAT, PON1, SHE, IGFALS, GALNS, S100A12, TNIP1, ROM1, ADAMTS1, PGPEP1, EBNA1BP2, CSE1L, WWOX, CCL2, ESR2, BCAR1, MAGEE1, SERPINB6, AR, LNPEP, PLK2, POMC, APC, PLXNB1, CD34, HLF, PPA1, TIRAP

Column: peerj-08-8276-s003.xls-Craniocerebral_Trauma-Unnamed_0
Genes (151): SAFB, ELF2, RABEP2, SLC17A5, ASPM, PRG2, GFAP, CAT, CD36, MMEL1, ETFA, EPO, CCL27, LPO, CA3, DES, NUCB2, SARS2, GP9, MAGEE1, TBPL1, ROPN1L, IL10, RASL12, ABL2, SERPINE2, CD14, APP, AVP, PDLIM3, IL6, RPS19, VCP, S100B, GJB6, ERCC8, ECEL1, REG1A, TPSG1, GCLC, ADRB2, BFAR, PTH, DIABLO, MDFIC, TIMP1, EPX, IGFALS, HHAT, FATE1, ZMYM2, TES, CYP2C19, RIDA, NUP214, MLC1, MTSS1, SHOX2, AKR1B10, PLXNB1, CD68, SLPI, AICDA, TNFRSF17, BCL2, EPRS1, TNFRSF1B, LITAF, INPP5D, CA1, MSMB, SYNPR, RTN4, ASPA, PTS, BCAR1, IFI6, CA2, PMAIP1, NUDT6, F11R, APOE, CD4, TXNRD2, EMD, CYP2C9, CACNA1A, ENG, SMUG1, CXCL8, SLC22A3, CASP3, ASIP, F10, IMPACT, OPA1, SMC3, FANCD2, ABR, RERE, NOS2, GHRH, ROS1, GALNS, TRH, TP53, POMC, TNFRSF25, BRCA2, PTCRA, SUGP1, ATG5, CPAP, IL2, SARDH, CCL19, SDS, BRD2, MAPT, TNF, CYP2C18, ISG20, PSMD12, ALK, CTNNBL1, NR4A1, CRP, CPO, PORCN, SH3PXD2A, ITK, ARL4C, TEC, AR, WWOX, NR4A3, CREBBP, ATRNL1, PSIP1, PSEN1, MCF2L, BAD, IL2RA, CSE1L, SBDS, POR, HLA-B, NPY, MBP, KAT8, NDUFB3

Column: peerj-08-8276-s003.xls-Brain_Injuries-Unnamed_0
Genes (492): CDKN1A, SMOX, GOPC, FOXM1, TFRC, ROPN1L, P2RX2, FHL5, KTN1, TSPAN16, SGSH, CX3CL1, AGTPBP1, HSPA4, TFCP2, P2RY6, GPSM2, PCNA, COASY, SERPINA3, HIF1A, RHOB, MBTPS1, LPO, MT-CO2, AKT1, MAPK3, PRCP, SERPINB6, RTN4, FKBP1A, KAT5, PCP4, ASPA, RPS6KA1, UBXN11, PSIP1, RUNX1T1, CNDP1, TREH, DNALI1, P2RX7, LTA, PMP2, DNAI1, GYPE, IL1B, C1QL1, ZMYM2, RAB11FIP1, ST3GAL4, CYSLTR1, ZNF354A, IL6, AKR1B10, SPARC, CDKN2B, BDNF, C5AR1, SARDH, ATRAID, PRND, VCP, STMN1, S100A9, BRAP, VIM, SAT1, BFAR, MAP2, PPA1, EGFR, TLX2, CD80, P2RY12, BCL2, AMN, CD14, NCAM1, RHD, BCAR1, NR4A2, PGF, SOS1, CXCL10, AGFG1, MYC, NUP42, STS, ROS1, NUDT6, EML1, TST, DCD, BCAN, HSPB1, POLR1G, NOS2, SLC1A1, CASP3, TCN1, NPY, CYP2D6, CNR2, SIT1, ETFA, NOL3, ERCC2, CD81, LDLR, PTS, P4HB, CD47, POMC, DDC, FBXO3, MAPK1IP1L, CD40, GAP43, SLC67A1, IL13RA1, DRD2, RGMA, APP, TP53, BRD4, FABP3, NPAT, VCAM1, CD40LG, MSMB, ADA, CD68, MAP1B, RAG1, PTGS2, CAT, PANK2, UPK3B, PGD, RPAIN, PDLIM5, CXCL8, LCT, DES, MSC, CD44, CTNNBL1, SLAMF7, HES1, GTF2I, PTK2, GFAP, DNAH5, MPO, NEFL, NDC80, GMCL2, CIT, NDOR1, SDS, MIP, ASIP, PSMC5, PSMD12, GDNF, TRAF1, LAP3, SERPINE2, SNN, MMD, PARG, CX3CR1, ABR, RPS6KA5, PPP1R12C, NNT, CXCR3, CDKN2D, CCK, CYP4F3, EDNRB, ATP6V1E1, ASPM, OPA1, CA2, ITFG1, CDKN2A, PSMC6, CA4, CD86, DBH, LRP5, IL10, AIF1, TCEA1, BRD2, ABCC9, CPAP, CAST, FGFR1, NR1H2, ABCD1, DYM, BRD1, ATF3, AGTR2, ABCC11, SOCS3, RHOA, SERPINF2, CDA, PLAUR, ARID3B, DFFB, SNAP25, CYP2E1, KITLG, SERPINH1, PRL, CCL5, TCEAL1, LCN2, SOD2, PORCN, ARMC9, HTR1A, NFE2, ATG5, EGR1, APEX1, IL13, NMS, GSR, CSE1L, PTK2B, KCNN4, SMR3A, CPAMD8, SCN9A, MST1, BCL2L11, MBP, RAB27A, XBP1, GDF15, PECAM1, MAMLD1, VIP, VSX1, NDUFB3, UCP2, SERF1A, MN1, BID, IFI44, CDK2, TNMD, LPA, GHRH, GSTO1, APC, SH2D1A, CD34, DFFA, MIF, OPN5, TNF, SERPINA1, MVD, TRH, PTCRA, CASP8, GOSR1, SBDS, TNFRSF1A, IL16, POLI, CA3, HGF, UBL4A, HSPA5, PAOX, BANF1, IGFALS, HHEX, LBP, S100A12, SORBS1, RALBP1, BMPR2, BCL2L1, GCA, AICDA, TRADD, ACOT7, SORT1, CEBPB, CCDC88A, ELK3, CSF2, AKTIP, HMOX2, ADRB2, BAMBI, FASLG, WWOX, SMUG1, WLS, SLC25A21, CCN2, DIABLO, URI1, SLC1A3, MAPK9, FGF2, TFF3, NBN, RPP14, PMAIP1, TPSG1, NT5C2, APOE, AVP, MAPK1, ECD, TCF19, AHSA1, EPX, IL4, RIDA, CREBBP, TNFRSF1B, NANS, PADI4, DAPK1, ABCC8, PCBD1, AQP3, ENG, SMAD3, MAPK14, PCYT1B, CRH, TWIST1, CCR5, HMOX1, TIPARP, CAPG, MIPEP, EBP, TNC, F11R, ESR2, IL18, HCK, CCL22, ACR, FAS, TNPO1, CBS, STAT3, P2RX1, NEFM, PTH, TEC, CARD16, IMPACT, RHOD, XRCC1, NR0B2, CREM, PRDX2, FDX1, MCF2L, MAPK8, SMAD4, TAPBP, IL1A, DBI, CCL2, RNF5, TYMS, CDK20, CA1, MAGEE1, SLC17A5, PPP1R1B, CYP2B6, AGER, MT3, CUX1, TSPO, EPO, PLXNB1, MYOC, CREB3L1, TJP1, P2RY1, S100A8, ADNP, ATP8A2, PTN, KDR, SLC5A3, PSMB5, ERCC8, IL17F, CYTL1, TIMP1, AKT1S1, SLTM, BAD, LIF, VEGFA, HPSE, REG1A, GAL, GALNS, FOS, CAP1, PRG2, MAPK10, LNPEP, GMFB, SLC25A1, YES1, SELE, RIPK1, AQP4, KCND2, SLC7A5, PRNP, SLC12A9, TP63, FABP7, S100B, GFER, SERPINA4, LPL, EMD, CUL5, CORT, KLF6, CASP1, CD4, EGR4, ICAM1, CSPG4, CYP3A4, PDC, INHBE, MAG, SLC1A2, TM4SF1, SELL, ERN1, GPI, ITGAM, EEF1A2, AIFM1, LMO1, SON, GCLC, P2RX3, EPHA3, RABEP2, MOG, STX8, EGF, PARP1, NDN, ADCYAP1, MAPT, SPAG9, CNTF, SLIT3, MDFIC, TRA, ATF6, MSX2, APOBEC3C, CNR1, MMRN1, HLA-A, ARC, FGF13, AGTR1, DHX40, GNPDA1, IL2, MMEL1

Column: peerj-08-8276-s004.xls-Sheet1-Unnamed_11; peerj-08-8276-s004.xls-Sheet1-Unnamed_16
Caption: pre-processing and class comparison between different groups (NHO-MSCs vs. Health-MSCs), 187 DEGs were identified (**Table S12**)  Differentially expressed genes  Click here for additional data file
Genes (176): DBNDD2, ZNF469, WSB1, SAT1, CFH, PDZD7, FOXC1, PLAU, PGM2, GPNMB, CYP3A5, KLC3, ERRFI1, ALPK1, CPT1C, ALDH4A1, DHCR24, TSPAN10, FJX1, SMYD3, OSTM1, SLC20A1, ZNF395, NT5E, SEC11C, CMTR1, MRPS6, BAMBI, VEGFB, ZNF609, PDCL3, STX1A, ORAI1, HSPA13, GPC6, IFIT1, PDGFRA, SMIM3, TMEM138, TRO, CLU, LAMA4, CHI3L1, LRRC32, SCARB1, ILDR1, CRY2, MXD4, EBP, BNC2, SREBF1, PTS, SLC39A7, P3H2, STEAP1, ZNF575, LDLR, LTBP1, SPCS3, EIF4A2, SHC1, BOK, HSD17B11, ANKRD37, ANKK1, IFIT5, ZNF775, HRK, MED10, ZNF771, GOLM1, LIPA, MAVS, GGT6, LTBP2, SNED1, DUSP6, AZIN1, CLMP, CITED4, ACAT2, CCL2, SOX8, ACOT1, HS6ST1, PRR11, BICC1, ADRA2C, RP2, PTGDS, TRAF5, GLRX2, SDC4, ORC6, LY96, RCL1, ACOT2, PDIA5, TOR4A, AK1, TGFBR2, ABCC3, MARCKS, REEP2, EMP2, FADS2, MSRB1, CCDC177, KCNN4, PCSK1N, IMPA2, PHLDA2, APLP2, QSOX1, P4HA2, NEUROG1, UBOX5, INHBA, FAM20C, KRT18, SPON2, SCARA3, ANKRD17, TNK2, TANC1, IGFBP2, FBLN1, GLCCI1, SDC2, MC1R, NFIB, SREBF2, COL8A1, THSD1, CGREF1, DHCR7, EFNB3, C6orf62, EVI2A, TBC1D3F, SLC2A8, HMGCR, HIPK2, KISS1R, NEUROG3, FYCO1, ADAMTS7, SLC35E4, CUL9, LIMS2, SQLE, LRP1, NPTN, PPP1R3B, MKNK2, FADS1, CPTP, ZKSCAN1, C1orf198, TLE1, NHERF1, NKX1-2, MYO1C, RGS3, GDF15, CYP1A2, RBPJ, FN1, RBMS1, GREM2, PXN, NR2F2, NUAK1, SSPN, MIDEAS, TMEM204

Column: peerj-08-8276-s005.xls-Indomethacin-Unnamed_0
Caption: revealed 2,028, 115, and 17 genes that interacted with indomethacin, rofecoxib, and etidronate, respectively (**Tables S13**)  The genes/proteins interact with Indomethacin, Rofecoxib and Disodium.Table S13: Genes/proteins interact with Indomethacin. Table S14: Genes/proteins interact with Rofecoxib. Table S15: Genes/proteins interact with Disodium etidronate. Table S16: Union of genes/proteins interact with Indomethacin, Rofecoxib, and Disodium etidronate  Click here for additional data file
Genes (1621): COL3A1, PTGR2, SLC16A3, LTA, GNPDA2, TTC12, CLIP3, CDC40, NTMT1, MYG1, RPL12, CEP43, CXCL2, SEC16A, VIM, TMEM229A, ALB, NKX3-1, SLC12A1, POMP, TNF, RPL14, ERP44, ORC3, EPG5, IPO9, NRCAM, MRPL10, WDR62, TFAP2E, SFI1, PSMA5, NCOR1, LPL, SCO1, TENT5C, LAPTM4A, ETFB, BUB3, CYP1B1, GCLM, DIO2, S100A1, SLC9A3, MTRF1, XPO7, NBN, GDAP1L1, TCEA2, SLC7A5, INS, ANGPT2, DHPS, PYROXD1, KATNAL1, YBX1, PDGFRA, DAP3, MYOF, DAD1, ANKS6, NDUFB2, ME3, RNF144B, SLC22A11, DLG2, ARFGAP2, TMEM242, TSC22D1, F3, IL1A, ATP5PD, FBXW7, EPS15, EMC6, GET1, MMGT1, JUN, TMIGD1, RER1, SKP2, ITGAE, SLC25A42, FDX2, SELENON, COL6A1, RPL11, CYP3A4, UGT1A8, CLTA, APP, MMP2, PREP, CCNF, KLC2, EPDR1, DCTN3, CLMP, ETNK1, PGRMC2, DTYMK, DNMT1, SPANXA1, FDXR, CALN1, POGLUT1, CEP41, COL4A2, MAP3K4, TMEM43, SLC7A11, ARL4C, ZNF438, CIDEC, TFAM, FANCE, PLEKHF2, MRPL4, LARP4B, TIMM9, YIF1B, ACOT7, CAT, DDX11, PEX11G, CYP19A1, EGFR, TFF3, AQP1, RPL39, ZDHHC1, GORASP2, DEXI, EGF, CA2, KCTD8, LEP, PITX2, FBRSL1, PRKCH, PRPF19, PPP4R2, TAF1A, IL17RD, COX7C, BMP2K, CTU2, MRPL38, PPARA, HINT3, CYP27A1, FBXO3, CFAP20, MOCS3, TGS1, TTI1, CAPRIN2, FEN1, TMEM167A, ACBD4, NCBP3, PTGER4, MRPS34, SCRG1, HSD17B7, AGMO, RAD54L, MRPL46, POLR2J, FCER1A, ASNS, SNN, NECAP1, GUCD1, PKP2, CFAP52, OPCML, EGFLAM, PTPRO, MYOC, PAK1, NDUFAF4, IL6, EDN1, TGFBR3, BLOC1S1, ITGB2, CHP1, ITGAM, BCL2L10, SLC27A4, SNX13, ALDH1L2, CDKN1A, PRKN, BAG4, USP36, ADAMTS1, PPARD, TTLL7, PPP4R1, ACTR10, DCXR, NME7, CPVL, MYDGF, HSD11B2, NUP58, CCDC80, REN, PRPF40A, CDK4, LIPG, RDH11, ZC3H13, NKTR, VPS26C, LYRM7, DNAJC10, PLA2G12B, SLC30A5, UGT1A1, TRAPPC2, IL18, UBLCP1, YJU2B, CEP152, IQCK, BDKRB2, HSPA4L, M1AP, ZC3H11A, TMED10, NINL, MASP1, PTK2, SNAI2, DHDDS, RPS16, ZFAND2A, CGB3, COL1A1, PCNA, PTGR1, GTPBP4, MCM5, ISCA1, ABHD14A, RAN, ETV7, IFI35, CCNB1, CCDC50, CHRND, EIF3F, ZNF598, RPP14, VWF, GMFB, SOX18, TRIP13, HAUS7, TAF12, CCDC66, CITED2, TBP, KPTN, PRPF6, CYB5A, AKR1C1, COX6B2, MMP1, RPL38, ITGB5, KLHL25, ST3GAL5, IL1R2, THRSP, ELK3, AKR1B1, COPS5, TBC1D32, RPL34, ALOX5, SPARC, NDUFB5, IL1RN, PAXIP1, HLCS, NDUFS4, DPH6, PMEPA1, CYP2E1, FOXA2, MAD1L1, DYNC1I1, EIF2B1, ANAPC1, JAKMIP1, LRRC23, SLC2A2, MRPS11, HTT, PUS7L, KIF14, STAT1, RO60, SYT12, ATG3, IPO5, RBCK1, ESD, CDC45, RAPGEF6, ATP5ME, TNFSF10, ID1, DPH2, FLAD1, SPAG6, PMS2, IQGAP2, POMC, IRF6, SPATA18, PLIN2, MAPK7, DNAJC2, PLGRKT, VEPH1, KERA, COL11A2, PLEKHM1, MUC3A, LSS, NDUFB6, GPATCH8, ACP1, MBNL1, SMAD7, RAD23B, SELL, CHD1, HSPG2, SSBP1, PTRH1, CYYR1, CCR3, ARHGAP20, STRBP, NUDT14, PXDC1, DSTYK, PFDN5, NALF2, MRPS22, MED22, ZUP1, SFXN2, NPPA, MTRR, CDC42, KIN, FBN1, FBXW5, GLB1, RPL36, ACP6, CAPN2, RESF1, DNA2, LSM6, PAICS, DNAAF1, CNPY1, FBXW2, SLC45A4, GLO1, NME1, INTS1, FKBP2, NUAK1, SCYL1, EXOSC2, PSMG1, RPS3, BAK1, CWF19L2, CENPO, MAPDA, PHC3, MRPL18, CD44, GALNT1, NT5E, POC1B, ELMO1, ISG15, ZDHHC13, DERL1, SLC25A16, MRPL35, MED16, UCP2, TRAPPC1, YLPM1, EAPP, SLAIN2, GLRX2, FOXP4, RPL36A, TXNIP, HPGD, SPG21, KARS1, DHFR, NDUFA11, CIAPIN1, FCF1, SPDYA, PNCK, FOXQ1, ARID5B, CCL3, ZMYND12, MOCS2, RRAGA, PSIP1, MRPS6, DUSP5, ABCA3, RPS13, BAX, MAP7D3, ISLR2, PRKCE, ADHFE1, UROD, MMP11, IL12A, SLCO2A1, RNFT2, TMTC1, SERPINA1, MAP3K8, KIFAP3, PIGM, HARS1, RP9, TTLL9, BCL2A1, TRMT2A, UHRF1, COX16, CRH, ZBTB18, SMC3, CYSLTR1, ATP8B4, YWHAE, TXN, ACOT1, ENOPH1, FN1, GNRH1, SDF2L1, ABCB11, PBX4, SEC22A, NEDD9, CDK2, XPO6, MASTL, PMAIP1, THAP1, SUPT16H, DRC2, PRPF18, HLA-E, AQP2, IL12B, CDKL1, TERB1, POMK, RHOB, SDCCAG8, PJA2, NFS1, UBE2T, ROMO1, SLC22A9, STAT4, NDUFS3, VMP1, AIMP1, MRM2, PLEKHG7, UGT1A6, KANSL1L, CGA, WBP2NL, HSPB8, DDX39B, SSNA1, GRSF1, HSPB1, PRL, TCF7L2, TTLL2, RXRA, TSN, SPNS1, FAAH, CENPW, DCTN5, SLC38A12, LYRM9, TFF1, FLII, ICAM1, IMP4, PLK2, PDSS2, NKPD1, SCD, LIN37, EMC3, NSL1, HM13, NDUFA12, NDUFAF6, SRP72, MYCBP, EIF2AK1, STRN, CPSF6, NOS2, EXOC1, DPCD, CSK, DOK6, LHFPL6, INTS9, HMGCS2, APC, SCUBE2, MYC, NET1, CASP3, ACAD11, IFI30, VEGFA, YIPF3, PNRC1, UGT3A1, CTNNBIP1, MED4, SERPINE1, PHGDH, UTP15, MRPL9, CYP2B6, GDF15, SMYD4, DST, RPL30, BCO1, NFKB1, RIOX2, MTA2, TRABD, FGF10, PRKAR1B, ATP5PF, GTF3C3, ESPL1, HSPA1A, PCK1, KLF9, DIS3L2, ELP5, GTF2H4, DOLPP1, SNX5, EGR1, TUBE1, RABL3, RSPH14, TMEM237, PNKP, UQCC3, AGPAT2, MYBPC3, RNF145, TNFRSF19, ANGEL2, PAIP1, GSTA3, ARRDC3, ADAD1, TTYH2, TRAM1, CSPP1, PSMB4, TLCD1, CLPP, HSDL1, EPN2, SMPD1, TRAK2, TPK1, COQ5, HMOX1, SOX7, PANK1, TRMT11, RANBP1, MRPS18C, SURF1, PRTFDC1, TAF1B, FGFR1OP2, SRPRB, MCAT, ECSIT, ABCC2, DNAJB13, EFR3A, PPP2R5D, NPM1, CP, ZNF142, ZBTB44, ATP5F1E, SELENOF, ZC3HAV1L, ALPL, SYCE2, CXCL12, GPR31, VPS37A, TJP3, NUDT21, COX4I1, BHLHE40, ADAM10, MMP14, MBP, TGFB1, ALDH7A1, APOC1, DIDO1, NCOA3, BACE1, TNFSF11, EEF2K, CNPY3, MINDY3, R3HDM4, CALCA, ZMAT5, VPS28, SLC7A1, SLC22A12, UQCRB, FABP4, MRPS7, SPCS2, NPR1, YOD1, GUCY1A1, CRYAB, SELE, SNAPC3, ARNT2, CTSB, UPP1, CTNNB1, PAM16, TMEM192, PDCD10, HSBP1, SLC22A1, RFX2, PTPMT1, AP2B1, IKBKB, TAC1, EIF2A, TEX47, HSP90B1, CCL2, CAST, TLR4, TMCC2, GART, PLA1A, DDIT3, SAP30BP, RABEPK, DCPH1, MZT2B, PTGER2, ISG20L2, NDUFV2, TBL2, NR4A1, METTL1, MRPL17, P2RY1, PPARG, NDUFS1, DCAF12, LHPP, ZNF750, SKIC8, NRG1, IKBKG, APOE, CCNG2, RNF19B, CXCL1, GHITM, VWA1, ARID1A, ZNF395, MTX2, KATNBL1, RAD18, OXNAD1, SIGMAR1, NSUN2, EGLN3, GLS, UQCRH, MAPK1, DUSP6, UGT2A1, SEC23B, THAP11, EMSY, CYP7B1, STC1, SLC7A7, G6PD, HIF1AN, CDK16, POLR1C, FTO, PLAU, AVP, NHSL1, RBM15, MRPL53, ANTKMT, DEPP1, NUDT17, PEX11A, TIMM8B, UPRT, POP1, HIF1A, SLC25A26, PEX19, GTF2H1, TMX4, RFK, GNB1L, SETD7, LCORL, TMEM234, SYVN1, THBD, SEPHS2, CYB5R4, FAAP24, MRPL20, TIMP2, SIRT1, WNT4, PATZ1, GNAS, RLIM, MPO, GSTM1, CAD, EIF4EBP1, BTG4, OLA1, TBCA, KIF21B, PNPLA3, RPS5, HIP1, CYP3A7, EDNRB, SLC67A1, HSDL2, CKAP5, HSPA8, GJA1, GINS3, SUFU, CCND2, TTC33, ORC6, PRDX4, TEK, ABITRAM, ZER1, CCDC126, VLDLR, CLSPN, S1PR2, RNF24, POFUT1, UFL1, KCTD12, VPS36, CRYL1, WASF1, BIRC5, C8B, SLC23A2, NUFIP2, RNF114, CSE1L, WNT11, NOB1, NOS1, BTF3, SLC25A29, ROCK2, SPINT2, KBTBD7, EEFSEC, ACTA2, GBP1, RPS27A, TBC1D10B, CCZ1, SOD1, ZBTB41, RPS18, SLC16A1, TIMP4, STMN4, IL7, MAP2K4, TRIB3, RUFY3, TSLIG1, CASP8, TMEFF2, RBSN, CDH1, BORCS5, RAPH1, PODXL2, DPYSL3, ALOX12, KANK2, B3GNT7, DDX1, RTF1, COMMD9, NOP14, HAT1, FAM222A, SBF1, AKT1, SLC19A1, NCBP2, ADAM15, ZC3H10, RELA, IL13RA1, SF3B2, ACSF2, KCND1, CHCHD10, P3H1, ADIPOQ, STAT5B, ZDHHC4, DCAF11, COMMD7, CASD1, PEMT, COLEC11, UEVLD, SNRNP25, RPL28, SALL1, FAM151B, CTNS, METTL5, SLC4A7, GSS, WDR36, HLA-G, PPFIA1, ATP5MF, DYNLT3, LDLR, FEM1C, RABGGTB, SMIM19, CROT, RPL27, AMD1, IL10, TMEM218, GATA6, METTL23, STAT3, TP53, DDI2, RCN1, LETMD1, IL12RB2, NOSIP, MDH1B, ADGRB3, ADCK2, TTPA, MPRIP, PLD1, SPEF2, METTL9, CCN4, WDR4, GEMIN4, RPL22, NUBP1, RPLP2, GSK3B, RPUSD4, LEO1, FBXO15, IL18R1, SETBP1, TRPV1, YPEL3, NPY, GAPDHS, FOSL2, THBS1, TAX1BP3, TPCN1, KLHL31, SASH3, SENP8, HPDL, CRNKL1, TM2D2, HACE1, GCLC, PLXDC2, POLR2H, DCAF13, TPD52L1, MRPL1, ATOX1, PDE3B, TRA2A, GALE, RUNX1T1, JUNB, SEC24A, ANAPC11, CCL5, CCNE1, OTC, SRD5A1, ZNF513, VPS9D1, NSUN3, PFDN1, BRPF1, COX17, AKAP8L, CC2D1B, MRPL41, RTCB, EPO, PKP4, GSR, PSMA3, PIK3CG, PTGIS, VRK1, GSKIP, WAPL, TNFRSF21, RPS10, NDUFA13, TMEM147, IGFLR1, PIGS, LBH, ACE, DECR2, PDIA4, CYP27C1, GDAP2, UQCRQ, PRKCI, RPS24, GLIS3, NUCLEOLIN, ZNF148, IFT57, TNFSF14, MAEA, PAPSS1, CASP1, IFT140, SCARA3, PIGN, HK2, TMT1A, BTD, SGK1, UTP18, PCGF6, PPP4R3A, CIAO2A, CYP1A1, CYB5R3, BLOC1S3, AKIP1, UBR5, ADORA3, PSMB3, CXCL8, DENND5A, ENPP4, SPRN, HAVCR1, SEMA6D, BAZ1A, ANKRD45, PTGDR2, TRUB1, THUMPD2, LRRC59, DERL2, TSEN34, SUPT4H1, RACGAP1, SLC22A6, MSMO1, SYT4, CDK5RAP3, DZIP1, PELI2, ZEB1, TIPARP, KYAT1, FUBP1, LRRC42, TGDS, POLR1H, CCDC28A, PRKCB, SRSF6, ADNP, IL4, NEFL, FOXRED2, MMP10, TMEM135, RBFA, ATOSB, EPHA6, ENO4, OTUD3, BDKRB1, STXBP2, IRF7, CCND1, FAM193B, SFXN4, COX14, RMI2, ROPN1L, BRD8, LDHA, BID, VCP, ACOXL, ERCC2, OCLN, LAMA5, C1D, ZCCHC24, IL2, NDUFB11, VGF, KCNJ1, AGT, ST18, SETD4, GET4, SH3BGRL3, RUNDC3B, RMND1, TCF12, MRPS18A, BIRC3, VPS11, RRM2, UGGT2, XPNPEP1, RPS3A, GOSR1, CYP1A2, NATD1, ATP8B1, GTF3C5, ATF6, IL18RAP, PPP1R15A, PRP4K, ME1, TIMM17A, ELOVL2, CTSD, SLC22A2, CCNI, FBXO32, HSF1, CSF2, RPL27A, XPO5, SF3B6, RFC5, AMIGO2, SLC22A8, UBE2G2, ENO3, SLC5A5, FOS, CHRNB1, ATL3, RAD9A, DERA, WDR44, ZBTB14, CIB2, ZBTB11, BAD, ETHE1, ANAPC15, SLC40A1, BCL2, NFKBIE, TTLL3, ZNF76, CCDC83, CBLB, FOXG1, ERP27, MGLL, XBP1, RB1, FGF7, STYXL1, GPX3, MAPK3, NAV3, OPRK1, NDUFA8, PLPP6, E2F3, MLYCD, TCF25, RAD9B, CBR1, CHMP3, CCL4, ABCC6, NELFCD, HMCN2, BLVRB, ECE1, TDG, RAB9A, PDP1, PDGFRB, TSPAN7, YTHDF2, MFAP3L, PAK1IP1, STAT6, FBH1, YTHDF3, GATA4, LARGE2, PRDM10, OARD1, XYLT2, DLEC1, RPS6KB1, TRAF2, TOMM22, NACC1, SCAMP4, MRPS30, NDUFA5, REV1, NUDCD2, HOOK1, NOXA1, CYCS, MTR, OSBPL11, MAP2K1, JPH2, TCF20, SIRT5, TUBGCP3, PSMD13, USP10, TEX36, ALG5, GTF2H2, PTGS1, SLC3A2, DUSP1, POMT1, ILK, ZNF277, RANGRF, TJP1, KIF6, USP8, IL18BP, TGFB3, NR2F2, PTPN3, FRS3, FRYL, TM9SF1, KLF4, PPP1R13L, XDH, PPP1R7, RAD54L2, TECTA, ARHGEF4, TOB1, TNFRSF1A, SEC63, GSTT2, KIF1B, ANKRD13D, CYB5R1, ATG10, MDM4, ARMC10, ERO1A, ABCC3, IL1B, PTGES, CFLAR, ZNHIT6, MTMR9, IGF1, NSMCE4A, ARL14EP, BBS5, OSBPL9, ECHDC3, CTH, SLC22A7, PNO1, CASP9, ATP6V1F, SEM1, TAF6L, RPL18, ALG13, NFIA, AP3D1, SEC61A1, MRPL48, CBS, ZCCHC9, S1PR1, NCDN, LPCAT3, MMP9, PGK1, GATM, PGPEP1, AKR1C2, EIF1AD, TEX261, MYH6, ZBTB8A, FDFT1, CIMIP2B, GHRL, U2SURP, UGT1A7, SCG3, RPL23A, TAB3, EXOSC5, GSTT1, SERPINB2, IL11, DPP7, HEXB, PABPN1, FAM3C, COQ9, CARS2, ASB6, ABCC1, HDAC5, RPL7L1, UCHL1, GAS6, PON2, AFG3L2, TOLLIP, GLUL, SNRPE, MEX3B, VASH2, UBA52, NINJ2, MCCC1, COL19A1, MAK16, MYO10, HSPA5, FAM110A, ADAT3, GOSR2, COL18A1, HLTF, SOCS5, XIAP, CHRD, MCFD2, PRKRA, ILF2, RPS9, TFRC, CHURC1, METTL22, ATXN1L, ACP5, NFE2L2, LAPTM4B, DCAF7, TMSB4X, GH1, RSL24D1, CXCL10, CKS1B, EIF1AX, NFKBIA, PECAM1, CENPP, LAMC1, COPZ2, IL17A, CISD1, UGT1A3, ERMAP, TSEN2, BIRC2, CDKN1B, GSTM2, CREBL2, ERH, CPE, ENTR1, NRM, CYP2D6, GPN1, P3H2, DNAJB1, SREBF1, CASQ2, IL6ST, APIP, ZNF398, CHST8, GSTA5, MAML1, RNF7, SPTSSA, TRPA1, FOXB2, ACAT1, CDC73, PHB1, PTGS2, POLR2I, GK, NDUFS5, ACRBP, YDJC, RPS19, GINS2, GPR157, RPL24, FRZB, NPEPL1, BTG1, GPC4, PARP1, RFC4, SPRY4, PEX16, PTAFR, AEBP2, SNX2, SASS6, DYM, UGT1A4, TLR3, UVSSA, FKBP1A, SELP, ANGPTL4, ACAN, HLA-A, DHCR24, GLRX5, TTC39C, MMP3, PSMD7, HAPLN3, NUMB, DRG2, NDUFA1, CABIN1, CCPG1, TMEM60, ROS1, ATG16L1, SLC2A1, KPNA7, SOD2, CAMK2A, EMG1, KPNA5, NSMCE2, CASP6, IGF1R, SRXN1, FGF2, IFRD1, JOSD1, STARD3NL, CAPN1, CLCF1, PSMA8, FAM221A, ZFYVE28, RPL23, LSM7, PTPN12, CDCA4, ANKRD16, COX10, LGR4, PPCS, FNBP1L, MAD2L1, LPO, DNAJA2, CARF, METTL2A, FASLG, ZC3HAV1, CCNG1, GADD45B, NPC2, SKP1, MDM2, SAFB, RBBP8, TIMP1, EPAS1, PCK2, UGCG, CA1, ZBTB20, CNEP1R1, PBRM1, UGT1A10, CYP51A1, PPCDC, SCAF11, ALKBH1, CHAC1, CEBPA, BPNT2, BCL2L1, AKR1C4, ARID1B, PKD1L3, ITGA1, SLC10A1, SON, PEX26, RCC1L, PSPH, WEE1, PHF5A, CHRNB4, TRIM16, HOMER3, SYCP3, CD99, VMA22, SNRPA1, PPIL3, DNAJC4, ANXA5, MIX23, CNPPD1, GTF3C6, IP6K1, ANKRD13C, CHSY3, FBXO41, DHRS9, TUBD1, SULT1A1, AKR1C3, LYN, PLAT, NAT1, CCDC12, NOL7, CEP85, SDHC, PIKFYVE, GRPEL1, SLC51A, RNF185, NEK1, SLC2A8, ATE1, VKORC1, MICOS10, SLC6A15, UGT2B7, FBXL18, UBA5, GADD45A, INSIG1, SLC18A2, SLC47A1, PTPRT, KNG1, F2RL1, PIEZO1, MTMR10, KEAP1, FOXN4, SUCLG1, STK40, NDUFB10, SLC19A2, NOL8, PPBP, RPS23, MKI67, TMED2, SPATS1, RPS12, SLC25A19, EIF3D, TMEM44, ZCCHC14, IQCH, SAT1, NOS3, ADCY6, SNRPD2, TMPRSS2, SARS2, TCHP, IFNG, LRRTM1, SCLT1, GCG, MRPL45, NGF, USB1, CNPY2, SLC2A6, NFKBIB, CCN2, RPL10A, MMP8, PARK7, BRIX1, MAP4K4, VCAM1, FBXO44, CDCA8, SLC25A22, EIF2B4, SGSM3, SLC35C1, UGT1A9, PSMG2, PSMD5, ACLY, FZD7
